Paper: PMC12594685
Source: Rummagene, which extracts columns of genes from supplementary tables. Genes are given as human symbols even where the study used another organism, and not in the table's order.

Column: 10875_2025_1927_MOESM1_ESM.xlsx-Sheet1-Gene
Genes (54): TPP2, NFKB1, GINS1, OAS1, PIK3CD, RTEL1, RAC2, CXCR4, NFKB2, ERCC6L2, TOP2B, CD19, BLNK, REL, PMS2, FNIP1, CDC42, LRRC8A, PTEN, TCN2, GATA2, RIPK1, TP53, FAT4, ATP6AP1, MSN, SLC46A1, CDCA7, ARHGEF1, CD81, MTHFD1, BTK, CD79A, MCM10, IRF2BP2, CCBE1, PIK3R1, PIK3CG, SH3KBP1, SEC61A1, SAMD9L, LRBA, HELLS, WIPF1, PGM3, PLCG2, CARD11, MYSM1, ZBTB24, IL21, ICOSLG, MOGS, DNMT3B, CTLA4
